Source: Rummagene, which extracts columns of genes from supplementary tables. Genes are given as human symbols even where the study used another organism, and not in the table's order.

Genes (6): HLA-A HLA-B HLA-C HLA-DPB1 HLA-DQB1 HLA-DRB1
Column: 12859_2021_4153_MOESM1_ESM.csv--locus
Caption: and WhatsHap, DR2S exhibited only two phase switch errors across all analysed samples (Fig. **1**)  Additional file 1. Phase-switch and mismatch errors in the benchmark data A CSV file containing a table of phase-switch and mismatch errors. Column description:Technology ONT nanopore sequencing data, PacBio PacBio sequencing data, simu_ONT simulated nanopore data, simu_PacBio simulated PacBio data. locus, sample a sample identifier, method the benchmarked tool, haplo the haplotype H1 or H2, errorClass either Switch or Mismatch, stretchPos the mismatch position in the sequence

Paper: PMC8111713
